Gene lists read by software from the paper's tables and supplementary files (Rummagene). Names were converted to human gene symbols, whatever the organism studied; row order is not kept.

Genes (29): CENPE, KIF11, KIF13A, KIF13B, KIF14, KIF16B, KIF17, KIF18A, KIF18B, KIF19, KIF1A, KIF1B, KIF1C, KIF20A, KIF20B, KIF21A, KIF21B, KIF23, KIF27, KIF3A, KIF3B, KIF3C, KIF4A, KIF4B, KIF5A, KIF5B, KIF5C, KIF7, STARD9
Column: jci-135-183531-s138.pdf-0-Genes

Paper: PMC12165803
